Paper: PMC10184575
Gene lists read by software from the paper's tables and supplementary files (Rummagene). Names were converted to human gene symbols, whatever the organism studied; row order is not kept.

Column: crc-23-0468-s01.docx-0-Name
Caption: activated canine PBMCs was established. The canine immune-oncology panel analysis (Fig. 5F and G; **Supplementary Table S1**)  The list of genes that were altered in the activated canine PBMCs from the nCounter canine immune-oncology panel analysis  Click here for additional data file
Genes (61): PYCARD, PDPN, BRCA2, TYMS, BST1, TNFRSF1A, CD36, CXCR3, CSF1R, CD55, THBS1, GZMA, CDK1, CDKN2C, NCF4, LTA, TNFRSF9, CD9, BIRC5, TLR3, S100A4, IL6R, PCNA, FCRL2, VSIR, C1S, SERPINB2, IFNG, PLAUR, LAG3, ILF3, IL1B, SIGLEC1, IL13RA1, MKI67, LRP1, IL2RA, KLRB1, GZMB, IL12A, TNF, CD3G, NKG7, HCK, CSF2RB, SDC4, C1QA, CMKLR1, IL1RN, IL1RAP, ITGAM, TBX21, ITGA5, PRF1, FADD, CSF2, CXCL10, LTBR, ADORA2A, JAML, CEACAM1

Column: crc-23-0468-s01.docx-0-Name_1
Genes (35): BRCA2, KLRB1, C1S, GZMA, ILF3, PDPN, CXCL10, CD36, LTA, CDK1, PRF1, IL12A, TNF, ADORA2A, CDKN2C, GZMB, IL1B, TNFRSF1A, BST1, IL13RA1, IL2RA, TYMS, CD3G, MKI67, IL1RN, LAG3, BIRC5, PLAUR, CSF2, NKG7, S100A4, PCNA, C1QA, TBX21, IFNG
